Source: Rummagene, which extracts columns of genes from supplementary tables. Genes are given as human symbols even where the study used another organism, and not in the table's order.

Genes (10): DCAF5, IRF5, HDAC6, EIF3C, FAXDC2, ZEB2, PXK, HVCN1, BAG5, XRCC6
Column: mmr-20-01-0513.nxml--Gene_name
Caption: and in the CPO group compared to the control group is presented in Tables III–**VIII**  Detailed information of the top 10 differentially expressed mRNAs in the cleft palate only group compared to the control groupBAG5HDAC6HVCN1IRF5DCAF5PXKEIF3CXRCC6ZEB2FAXDC2

Paper: PMC6579990
